Gene lists read by software from the paper's tables and supplementary files (Rummagene). Names were converted to human gene symbols, whatever the organism studied; row order is not kept.

Genes (13): CCL3, CD14, CD163, CD4, CD68, FCGR3B, FUT4, KIT, MMP9, MPO, MRC1, MUC1, PTPRC
Column: mmc1.pdf-0-Marker; mmc2.pdf-12-Marker

Paper: PMC13546898
